Paper: PMC3178284
Gene lists read by software from the paper's tables and supplementary files (Rummagene). Names were converted to human gene symbols, whatever the organism studied; row order is not kept.

Column: 2635.nxml--Gene
Caption: HLA class I and II regions (P < 3 × 10−6; Fig. 2A and **Table 5**)  Association of the HLA genes with IA-2A positivity in type 1 diabetic case subjectsIA-2A positiveHLA-DQB1HLA-DRB1HLA-BHLA-CMICAHLA-A
Genes (6): HLA-B, HLA-DQB1, HLA-DRB1, MICA, HLA-C, HLA-A
